Gene lists read by software from the paper's tables and supplementary files (Rummagene). Names were converted to human gene symbols, whatever the organism studied; row order is not kept.

Genes (48): NOTCH3, IFNG, STAT6, IL17A, RORC, TBP, ACTB, IL1B, IL13RA1, IL4, GAPDH, IL33, TGFB1, NOTCH1, LEP, TGFB3, VEGFA, NLRP3, TUBB, IL1R1, TBX21, ADIPOQ, IL22, PDGFB, FOXP3, NFKB1, GATA3, CCL2, IL6, IL17RE, JAK3, CCL5, IL18, NOTCH2, CCN2, TGFB2, PDGFA, IL20, IL5, TNF, IL9, JAK2, IL7, IL10, IL2, ZAP70, IL15, IL13
Column: main.nxml-Table_1-Gene

Genes (10): CD4, PECAM1, KRT8, IL13, IL33, CD68, KRT19, GATA3, PTPRC, GAPDH
Column: main.nxml-Table_4-Target

Paper: PMC10882164
